Paper: PMC7366925
Source: Rummagene, which extracts columns of genes from supplementary tables. Genes are given as human symbols even where the study used another organism, and not in the table's order.

Column: 41408_2020_Article_341.nxml--Gene_name
Caption: revealed that 11 immunoregulatory SNPs were associated with AML risk (P < 0.05; Table **3**)  Association of immunoregulatory SNPs and risk of developing acute myeloid leukaemiaOR (95% CI)aIL4IL8IL8RBIL12AIL12BIL13IFNGIFNGR2CCR5MIFVEGFA
Genes (11): CCR5, CXCL8, CXCR2, IFNG, IFNGR2, IL12A, IL12B, IL13, IL4, MIF, VEGFA
